Gene lists read by software from the paper's tables and supplementary files (Rummagene). Names were converted to human gene symbols, whatever the organism studied; row order is not kept.

Genes (138): ABCG5 ABCG8 ACAP1 ACOT11 AKNAD1 AMIGO1 AMPD2 ANGPTL3 ANGPTL8 AP1G1 AP1M2 APOA4 APOA5 APOB APOC1 APOC2 APOC3 APOC4 APOE ASAH2B ASGR1 ASGR2 ATG4C ATG4D ATXN1L BCAM BCL3 BUD13 C19orf38 CAMKMT CARM1 CBLC CDC37 CDKN2D CEACAM16 CEACAM20 CELSR2 CERT1 CLASRP CLEC10A CLPTM1 DLG4 DNM2 DOCK6 DOCK7 DYNC2LI1 EEIG2 EIF5A ELAPOR1 ERCC1 FDX2 FGB GATAD2A GLTPD2 GNAI3 GPSM2 HAVCR1 HMGCR HS1BP3 IGF2R IGSF23 ILF3 IST1 KANK2 KEAP1 KLHL29 LDAH LDLR LPA LRPPRC MAFB MARK4 MARVELD3 MAU2 MYBPHL NCAN NECTIN2 NPC1L1 PAFAH1B2 PARS2 PCSK9 PDE4A PHLPP2 PLEKHH2 PLG PLPP3 PMFBP1 POLR1G PPARG PPP1R13L PSMA5 PVR QTRT1 RELB RHOB S1PR5 SIK3 SLC22A2 SLC22A3 SLC25A42 SLC44A2 SMARCA4 SORT1 SPC24 SUGP1 SYMPK SYN2 SYPL2 TAF13 TDRD15 THADA TIMD4 TIMM29 TLE7 TMED1 TMEM61 TOMM40 TSPAN16 TSSK6 TTC32 TXNL4B TYK2 USP1 USP24 WDR47 YBX2 YIPF2 ZFHX3 ZGLP1 ZNF112 ZNF180 ZNF19 ZNF225 ZNF227 ZNF229 ZNF23 ZNF235 ZPR1
Column: 13059_2025_3698_MOESM1_ESM.xlsx-Table_S13-Unnamed_8

Genes (47): ACOT11 AP1G1 AP1M2 APOB APOC1 APOC4 APOE ATG4D ATXN1L BCAM BUD13 CARM1 CDC37 CLPTM1 DNM2 DOCK6 FDX2 IGF2R ILF3 IST1 KANK2 LDLR LPA MARK4 MARVELD3 NECTIN2 PARS2 PCSK9 PHLPP2 PMFBP1 QTRT1 RELB RHOB SLC22A2 SLC22A3 SMARCA4 SPC24 SUGP1 TIMM29 TLE7 TOMM40 TXNL4B USP24 ZFHX3 ZGLP1 ZNF19 ZNF23
Column: 13059_2025_3698_MOESM1_ESM.xlsx-Table_S14-Unnamed_8

Paper: PMC12418676
